Paper: PMC10555829
Gene lists read by software from the paper's tables and supplementary files (Rummagene). Names were converted to human gene symbols, whatever the organism studied; row order is not kept.

Column: 41388_2023_Article_2827.nxml--ncRNA
Caption: oncogenic processes will be comprehensively discussed. The ncRNA’s discussed are all summarised in Table **1**  The roles of ncRNAs in EVs in BCmiR-200CDX5RYKTCEAL7MTMR3PTEN–ZO-1VE-cadherinPPAPDC1ATFAP2CPDPK1PDGFBPDLIM2RAB5BFBLN5RAB22AFOXA2TIMP-2YY1, INHBBBMP3TIMP2Syndecan-1CXCL12SOCS2CYLDE-cadherinTXNIPCCND2, CCND3UBE2N/Ubc13MARCKSKLHL21KDM6BMALAT1USP28ARF6PPARGmiR-141-3pGLIS1PPP2CAmiR-182-5pYBX1Ephrin A3 and PTP1BATMIRS1CX3CL1VEGFmTORmiR-222BTBD7ONECUT2miR-200a-3pmiR-153-3pSTMN1ID4circCARM1PHD2DACT2miR-330-5pMXI1PKM2
Genes (42): ARF6, ATM, BMP3, BTBD7, CDH5, CX3CL1, CXCL12, CYLD, DACT2, EGLN1, FBLN5, FOXA2, GLIS1, ID4, IRS1, KDM6B, KLHL21, MARCKS, MTMR3, MXI1, ONECUT2, PDGFB, PDLIM2, PDPK1, PKM, PLPP4, PPARG, PPP2CA, PTEN, RAB22A, RAB5B, RYK, SOCS2, STMN1, TCEAL7, TFAP2C, TIMP2, TJP1, TXNIP, USP28, VEGFA, YBX1
